Paper: PMC9287162 (part 3 of 3)
Gene lists read by software from the paper's tables and supplementary files (Rummagene). Names were converted to human gene symbols, whatever the organism studied; row order is not kept.

Column: 41587_2022_1219_MOESM10_ESM.xlsx-MATUREhigh_invitro-Differentially_expressed_genes_between_in_vitro_SC-beta_Mature_High_signature_vs_Mature_low_signature
Caption: expression score to classify them into high and low ‘mature beta signature’ (Supplementary Table **8**)  Differentially expressed genes between in vitro SC-beta cells with Mature High signature versus Mature Low signature
Genes (2070): A1BG, AAK1, AASDHPPT, ABCD4, ABHD13, ABHD14A, ABLIM1, ABT1, ACAA1, ACAA2, ACAP3, ACAT2, ACER3, ACO2, ACP1, ACTB, ACTG1, ACTL6A, ACTR10, ACTR1B, ACVR1C, ADAMTS5, ADCY1, ADD3, ADGRG1, ADIPOR1, ADISSP, ADRA2A, ADRM1, AFDN, AGPAT2, AGPAT4, AHCY, AHSA1, AIMP1, AKAP9, AKIRIN1, AKIRIN2, AKR1B1, AKR7A2, AKT1S1, ALCAM, ALDH7A1, ALG5, AMBP, ANAPC11, ANAPC13, ANAPC16, ANGPT2, ANKRD11, ANKRD65, ANKS1B, ANXA6, AP1M1, AP1S1, AP2B1, AP2M1, AP2S1, AP3D1, AP3S1, APBB1, APEX1, APOA1, APOA2, APOB, APOC1, APOC3, APOE, APP, APRT, ARF1, ARF4, ARF5, ARFIP2, ARGLU1, ARHGAP26, ARHGAP5, ARHGDIA, ARHGEF3, ARID1B, ARID3A, ARID4B, ARID5A, ARL16, ARL3, ARL4C, ARL6IP1, ARL6IP4, ARPC1A, ARPC2, ARPC3, ARPC4, ARPC5, ARPC5L, ARPP19, ARRB2, ARSG, ASAH1, ASAP1, ASB9, ASCL1, ASCL2, ASIC1, ASIC4, ASRGL1, ASS1, ATAT1, ATCAY, ATF6B, ATG4D, ATOX1, ATP1A1, ATP1B3, ATP2B1, ATP2B4, ATP5F1A, ATP5F1B, ATP5F1C, ATP5F1D, ATP5F1E, ATP5IF1, ATP5MC1, ATP5MC2, ATP5MC3, ATP5ME, ATP5MF, ATP5MG, ATP5MJ, ATP5MK, ATP5PB, ATP5PD, ATP5PF, ATP5PO, ATP6V0E2, ATP6V1F, ATP6V1G1, ATRAID, ATRX, AUP1, AURKAIP1, AUTS2, B3GALT1, BAALC, BABAM1, BACE2, BAD, BAG1, BAG6, BANF1, BASP1, BAX, BAZ1B, BAZ2A, BAZ2B, BBLN, BCAP31, BCAS2, BCL2L1, BEX1, BEX3, BEX5, BLOC1S2, BLVRA, BLVRB, BNIP3, BOD1, BOLA3, BPNT2, BRD3, BRD4, BRI3, BRK1, BSDC1, BSG, BTBD17, BTBD3, BTF3, BTF3L4, BTG1, BUB3, BUD23, BUD31, BZW1, BZW2, C11orf58, C11orf71, C12orf57, C12orf75, C12orf76, C14orf132, C19orf53, C1QBP, C1QL1, C1orf122, C22orf39, C22orf42, C5orf24, C8orf33, CACNA1A, CACNA1D, CACNA2D1, CACUL1, CADM4, CADPS, CALB2, CALD1, CALM1, CALM2, CALM3, CALR, CALY, CAMK2D, CAMK2N1, CAMLG, CAMTA1, CAP1, CAPN1, CAPN2, CAPRIN1, CAPZA1, CAPZB, CASP3, CASR, CBFA2T2, CBR4, CBX1, CBX3, CCDC106, CCDC112, CCDC124, CCDC167, CCDC25, CCDC28B, CCDC50, CCDC88A, CCM2, CCNB1IP1, CCND1, CCNI, CCPG1, CCS, CCT2, CCT3, CCT4, CCT5, CCT6A, CCT7, CCT8, CCZ1, CD151, CD164, CD200, CD24, CD276, CD320, CD74, CD81, CD99, CDC37, CDC42, CDC42EP3, CDC42SE1, CDH1, CDH2, CDH4, CDH8, CDIPT, CDK16, CDK2AP1, CDK4, CDK5, CDK6, CDKAL1, CDS1, CEBPZ, CELF1, CELF3, CELF4, CEND1, CENPV, CENPX, CEP15, CEP170, CERS4, CETN2, CFAP65, CFC1, CFDP1, CFL1, CHAC1, CHCHD1, CHCHD10, CHCHD2, CHCHD6, CHD7, CHGA, CHGB, CHIC2, CHID1, CHL1, CHLSN, CHMP2A, CHMP4B, CHMP5, CHN1, CHODL, CHRNA3, CHRNA5, CHST8, CHST9, CHTOP, CIAO2A, CIAO2B, CIRBP, CITED2, CKB, CLCN3, CLCN5, CLIC1, CLNS1A, CLPP, CLSTN1, CLSTN3, CLTB, CLTC, CLU, CMTM8, CNBP, CNDP2, CNIH1, CNIH2, CNOT4, CNOT7, CNPY2, CNTN1, COA1, COA4, COA8, COBLL1, COL27A1, COMMD6, COMMD9, COPE, COPS3, COPS5, COPS6, COPS9, COPZ1, COQ10A, COTL1, COX11, COX17, COX4I1, COX5A, COX5B, COX6A1, COX6B1, COX6C, COX7A2, COX7A2L, COX7B, COX7C, COX8A, COXFA4, CPD, CPNE1, CPQ, CREB5, CRELD1, CRELD2, CRIPT, CRMP1, CRYBA2, CRYBG3, CSDE1, CSGALNACT1, CSNK1A1, CSNK1E, CSNK2A1, CSNK2B, CSRP1, CSTF3, CSTPP1, CTBP1, CTBP2, CTDSPL, CTNNB1, CTNNBIP1, CTSA, CTSD, CTXN1, CUEDC2, CUTA, CWC15, CXCL12, CXCR4, CYB5A, CYB5R1, CYB5R3, CYBA, CYC1, CYCS, CYRIB, CYSTM1, CYTH2, DAAM1, DALRD3, DBI, DBN1, DBNDD1, DBP, DCAF13, DCAF7, DCC, DCTN2, DCTN3, DCTN6, DCTPP1, DCUN1D5, DCX, DCXR, DDA1, DDAH2, DDIT3, DDOST, DDX1, DDX18, DDX21, DDX24, DDX46, DDX5, DDX52, DEF8, DENR, DGCR2, DGUOK, DHX29, DHX32, DHX36, DIAPH2, DIRAS3, DIXDC1, DLGAP4, DLK1, DLL3, DMAC1, DMAC2, DMKN, DNAJA1, DNAJB11, DNAJB6, DNAJC15, DNAJC19, DNAJC3, DNAJC4, DNAJC7, DNALI1, DNMT3A, DNPH1, DPCD, DPEP1, DPM3, DPP7, DPY30, DPYSL2, DPYSL3, DPYSL4, DPYSL5, DRAP1, DRG1, DSTN, DTD1, DUSP1, DUSP10, DUSP16, DUSP23, DUSP4, DYNC1I2, DYNC2I1, DYNLL1, DYNLRB1, DYNLT1, DYNLT2B, EAPP, EBF1, EBP, EBPL, ECH1, ECHS1, ECSIT, EDARADD, EDEM3, EDF1, EEF1A1, EEF1A2, EEF1B2, EEF1D, EEF1E1, EEF2, EFHC1, EFNB3, EGFL7, EGR1, EI24, EID1, EIF1, EIF1AX, EIF1AY, EIF1B, EIF2B4, EIF2S2, EIF3D, EIF3E, EIF3F, EIF3G, EIF3H, EIF3I, EIF3J, EIF3K, EIF3L, EIF4A1, EIF4A2, EIF4E, EIF4E2, EIF4EBP1, EIF4EBP2, EIF4G2, EIF4H, EIF5A, EIF5B, EIF6, ELAVL2, ELAVL3, ELF3, ELOB, ELOC, ELOF1, EMC10, EMC3, EMC4, EMC6, EMC7, EMC8, ENAH, ENC1, ENDOV, ENSA, ENTPD3, ENTREP3, ENY2, EPCAM, EPHX1, EPN1, ERCC1, ERG28, ERGIC3, ERH, ERI3, ERICH1, ERLN, ERP29, ESD, ETFA, ETS2, EWSR1, EXOC7, EXOSC1, EXOSC4, EZR, F12, FAAP20, FABP3, FABP5, FADS1, FAHD1, FAM133B, FAM13C, FAM204A, FAM219B, FAM229B, FAM241B, FAM32A, FAM89B, FARP1, FARSA, FASTK, FAT1, FAT3, FAU, FBL, FBLIM1, FBXL15, FBXW11, FBXW5, FBXW7, FCGRT, FDFT1, FDPS, FDX2, FEV, FFAR1, FGF14, FHL1, FIBP, FIGN, FJX1, FKBP10, FKBP1A, FKBP1B, FKBP2, FKBP3, FKBP4, FKBP8, FLNA, FLOT1, FLYWCH2, FMC1, FMNL2, FNBP1L, FNDC3B, FNIP2, FOS, FOSB, FOXA2, FOXO1, FOXP1, FSCN1, FSD1, FSTL5, FTH1, FTL, FUBP1, FUNDC2, FUS, FXYD2, FXYD6, FZD3, G6PC2, GABARAP, GABARAPL2, GABBR2, GABRA2, GADD45G, GADD45GIP1, GAP43, GAPDH, GAS2L3, GBA2, GC, GCA, GCH1, GCNT1, GCSH, GDAP1, GDAP1L1, GDF11, GDI1, GEMIN7, GET1, GET3, GFOD2, GFPT1, GGA1, GGCT, GGH, GGNBP2, GHITM, GLB1, GLCCI1, GLO1, GLRX, GLRX3, GLRX5, GLTPD2, GLUL, GNAI3, GNAO1, GNB2, GNG2, GNG3, GNG4, GNG5, GNPDA1, GOLGA4, GOLGA7, GOPC, GPAA1, GPBAR1, GPBP1, GPC2, GPC6, GPR160, GPS1, GPX7, GRB2, GRHPR, GRIA4, GRIN3A, GRINA, GRN, GSTA4, GSTP1, GTF2A2, GTF2F1, GTF2H5, GTF2I, GTF3A, GTF3C6, GUK1, GYG1, H1-10, H2AC25, H2AZ1, H2AZ2, H2BC5, H3-3A, H3-3B, H4C3, HACD3, HAGH, HDAC2, HDGF, HDLBP, HEBP2, HECTD4, HEPACAM2, HERC2, HERPUD1, HES6, HIGD2A, HIKESHI, HINT1, HIPK2, HLA-A, HLA-C, HMG20B, HMGA1, HMGB1, HMGB3, HMGCS1, HMGN1, HMGN2, HMGN3, HNRNPA0, HNRNPA1, HNRNPA2B1, HNRNPA3, HNRNPAB, HNRNPC, HNRNPDL, HNRNPH1, HNRNPH2, HNRNPH3, HNRNPK, HNRNPM, HNRNPR, HNRNPUL1, HOOK1, HOOK2, HOPX, HPCA, HRAS, HRK, HS3ST1, HS3ST5, HS6ST1, HSBP1, HSD17B10, HSD17B14, HSF1, HSF4, HSP90AA1, HSPA5, HSPA8, HSPBP1, HSPD1, HSPE1, HTATSF1, HYAL2, HYCC1, IAPP, ICA1, ID1, IDH2, IDH3B, IDH3G, IER3, IER3IP1, IFI6, IFT20, IFT22, IFT27, IGBP1, IGDCC3, IGF1R, IGF2, IGF2BP1, IGF2BP2, IGFBP2, IGFBP3, IGFBP5, IGFBP7, IGFBPL1, IGSF9, IK, ILF2, ILF3, ILK, IMMP1L, IMP3, IMPDH2, INA, INHBA, INPP1, INPP5F, INS, INSIG1, INSM1, IP6K2, IPO9, IRF2BP2, IRF2BPL, IRF9, IRGQ, ISCA1, ISCU, ISG15, ISL1, ISOC2, ISX, ITGAE, ITGB1BP1, ITGB5, ITGB8, ITM2A, IVNS1ABP, JARID2, JPT1, JTB, JUN, JUNB, JUND, JUP, KALRN, KARS1, KATNB1, KCNB2, KCNJ3, KCNK17, KCNK3, KCNMA1, KCNQ2, KCTD16, KCTD17, KDF1, KDM5B, KGD4, KHDRBS1, KIAA1549, KIF19, KIF1A, KIF5A, KIF5B, KIF5C, KIF9, KLC1, KLHDC3, KLHL23, KMT2E, KNOP1, KPNA2, KPNA6, KPNB1, KRT19, KRT7, KRT8, KRTCAP2, KXD1, LAMP2, LAMTOR2, LAMTOR4, LAMTOR5, LAPTM4A, LASP1, LBH, LCMT1, LDB2, LDHB, LDOC1, LHFPL6, LIMD2, LIMS1, LIPC, LMAN1, LMO1, LMO2, LMX1B, LOXL1, LOXL2, LOXL4, LRATD1, LRPAP1, LRRC42, LRRFIP1, LRTM1, LSAMP, LSM1, LSM10, LSM14A, LSM2, LSM3, LSM4, LSM5, LSM7, LSR, LTAP1, LUC7L3, LY6E, LY6H, LYPD1, LYPLA1, LYPLA2, LYRM1, LYRM4, MACROH2A1, MACROH2A2, MAD2L2, MAF, MAF1, MAFB, MAGEF1, MAGT1, MAL2, MAML3, MAN1A1, MANF, MAP1B, MAP1LC3A, MAP3K13, MAP4K4, MAP7D1, MAP7D2, MAPK1IP1L, MAPK6, MAPK8IP1, MAPRE1, MARCKS, MARCKSL1, MAST4, MCRIP1, MCTS1, MDH2, MDK, MDM4, MEAF6, MED19, MED21, MED25, MED28, MEIS1, MESD, MEST, METAP2, METTL26, METTL9, MEX3A, MFAP4, MFF, MFGE8, MGRN1, MGST3, MIA2, MICOS10, MIDN, MIEN1, MIF, MIMS2, MLF2, MLLT11, MLST8, MLXIPL, MMADHC, MOB4, MORF4L1, MORF4L2, MORN2, MPC2, MPG, MPLKIP, MPST, MRFAP1, MRPL1, MRPL11, MRPL12, MRPL13, MRPL14, MRPL15, MRPL18, MRPL20, MRPL21, MRPL22, MRPL23, MRPL27, MRPL28, MRPL3, MRPL32, MRPL33, MRPL34, MRPL37, MRPL4, MRPL40, MRPL41, MRPL42, MRPL43, MRPL47, MRPL50, MRPL51, MRPL52, MRPL55, MRPL57, MRPL9, MRPS11, MRPS12, MRPS14, MRPS15, MRPS16, MRPS18C, MRPS2, MRPS21, MRPS26, MRPS33, MRPS34, MRPS35, MRPS5, MRPS7, MSI1, MSL3, MSRB1, MT-ATP6, MT-CO1, MT-CO2, MT-CO3, MT-CYB, MT-ND1, MT-ND3, MT-ND4, MT-ND4L, MT-ND5, MT1F, MT1X, MTA1, MTDH, MTF2, MTIF3, MTSS1, MTX2, MVD, MXD4, MYDGF, MYEF2, MYG1, MYH14, MYL12A, MYL6, MYL6B, MYT1, MZF1, MZT2A, MZT2B, NAA10, NAA20, NAA38, NABP2, NACA, NACAD, NAP1L1, NAPB, NARF, NASP, NAT14, NAV1, NAXE, NBDY, NBL1, NCBP2, NCBP2AS2, NCOR1, NDFIP1, NDRG4, NDUFA1, NDUFA11, NDUFA12, NDUFA13, NDUFA2, NDUFA3, NDUFA5, NDUFA6, NDUFA7, NDUFA8, NDUFA9, NDUFAB1, NDUFAF2, NDUFAF8, NDUFB1, NDUFB10, NDUFB11, NDUFB2, NDUFB3, NDUFB4, NDUFB5, NDUFB6, NDUFB7, NDUFB8, NDUFB9, NDUFC1, NDUFC2, NDUFS2, NDUFS3, NDUFS4, NDUFS5, NDUFS6, NDUFS7, NDUFS8, NDUFV2, NDUFV3, NECTIN3, NEDD8, NEFL, NEFM, NEGR1, NELFCD, NELFE, NETO1, NEURL1, NEUROD1, NFASC, NFIC, NFU1, NHP2, NICOL1, NIPSNAP1, NISCH, NKAIN3, NKAP, NKIRAS2, NKX2-2, NKX6-1, NME1, NME3, NME4, NMT1, NNAT, NOL4, NOL7, NONO, NOP10, NOP16, NOP53, NOP56, NOSIP, NOVA1, NPDC1, NPM1, NPM3, NPTN, NPTX2, NPW, NR2F2, NR3C1, NRCAM, NREP, NSA2, NSD1, NSD3, NSG1, NSRP1, NSUN5, NT5C3B, NTM, NUBP2, NUCKS1, NUCLEOLIN, NUDC, NUDT16L1, NUDT4, NUTF2, OAZ1, OAZ2, OCIAD2, ODC1, OLA1, OLFM2, ONECUT2, OPCML, OPRD1, OST4, OTUB1, OTULINL, OXA1L, PA2G4, PABPC1, PABPN1, PAFAH1B2, PAFAH1B3, PAIP1, PAIP2, PAK2, PAK3, PAPPA2, PARK7, PARP1, PARP6, PARVB, PAX6, PBLD, PBX1, PCBD1, PCBP1, PCBP2, PCBP4, PCDH17, PCNP, PCP4, PCSK1, PCSK1N, PCSK2, PCSK7, PDAP1, PDCD2, PDCD5, PDCD7, PDE5A, PDHB, PDLIM1, PDLIM2, PDLIM7, PDX1, PDXDC1, PDZD11, PEG10, PEMT, PEPD, PERP, PET100, PFDN1, PFDN2, PFDN4, PFDN5, PFDN6, PFKFB2, PFN1, PGAM1, PGAM2, PGD, PGLS, PGM2L1, PGP, PHB1, PHB2, PHF14, PHLDA1, PHLDA2, PHPT1, PIANP, PIH1D1, PIN1, PIN4, PKIG, PLA1A, PLCB4, PLCL1, PLCXD2, PLEKHB1, PLEKHJ1, PLEKHO1, PLIN2, PLK2, PLOD2, PLPPR5, PLXNA2, PLXNC1, PMAIP1, PNISR, PNKD, PNMT, PNN, PODXL2, POLD2, POLDIP2, POLR1D, POLR2C, POLR2E, POLR2F, POLR2G, POLR2H, POLR2I, POLR2J, POLR2K, POLR2L, POMP, POP7, POU2F2, PPA1, PPDPF, PPIA, PPIB, PPID, PPM1G, PPP1CA, PPP1CC, PPP1R14B, PPP1R14C, PPP1R1A, PPP2CA, PPP2R1A, PPP2R5B, PPP4C, PQBP1, PRAF2, PRDX2, PRDX5, PRDX6, PRELID1, PRELID3B, PRICKLE2, PRKRA, PRMT1, PRMT2, PROX1, PRPF38B, PRPF40A, PRPH, PRR15L, PRR7, PRRC2A, PRRC2B, PRRC2C, PRSS23, PRXL2A, PSAP, PSAT1, PSENEN, PSMA1, PSMA2, PSMA3, PSMA4, PSMA7, PSMB1, PSMB2, PSMB3, PSMB5, PSMB6, PSMB7, PSMC1, PSMC5, PSMD4, PSMD8, PSMF1, PSMG2, PSPC1, PSTPIP1, PTBP3, PTGES2, PTGES3, PTMA, PTMS, PTOV1, PTP4A3, PTPMT1, PTPN3, PTPRF, PTPRN, PTPRU, PTRHD1, PTS, PTTG1IP, PURA, PWWP3A, PYCR1, PYURF, QDPR, QPCT, QPRT, R3HCC1, RAB11A, RAB11B, RAB12, RAB1A, RAB26, RAB33A, RAB3A, RAB3B, RAB3D, RAB4A, RAB5C, RAB5IF, RAB6A, RAB6B, RABAC1, RABEP1, RABGGTB, RABL6, RAC1, RAC3, RACK1, RAD21, RAD23A, RAD23B, RALA, RALBP1, RALY, RAMP1, RAN, RANBP1, RAP1B, RASA4, RASGRF1, RASSF6, RBBP4, RBFOX1, RBFOX2, RBM15B, RBM17, RBM25, RBM3, RBM39, RBM4, RBM42, RBM47, RBM7, RBM8A, RBMX, RBMX2, RBP1, RBP4, RBX1, RCN2, RDH10, REC8, REEP2, RENBP, RERE, RET, REXO2, REXO4, RFK, RFX6, RGS12, RGS16, RGS4, RGS9, RHBDD2, RHEB, RHOBTB1, RHOQ, RIC3, RNF10, RNF11, RNF114, RNF126, RNF167, RNF181, RNF187, RNF5, RNF7, RNF8, RNH1, RNPEP, RNPS1, ROCK2, ROGDI, ROMO1, RPAIN, RPIA, RPL10, RPL10A, RPL11, RPL12, RPL13, RPL13A, RPL14, RPL15, RPL17, RPL18, RPL18A, RPL19, RPL21, RPL22, RPL22L1, RPL23, RPL23A, RPL24, RPL26, RPL26L1, RPL27, RPL27A, RPL28, RPL29, RPL3, RPL30, RPL31, RPL32, RPL34, RPL35, RPL35A, RPL36, RPL36A, RPL36AL, RPL37, RPL37A, RPL38, RPL39, RPL4, RPL41, RPL5, RPL6, RPL7, RPL7A, RPL7L1, RPL8, RPL9, RPLP0, RPLP1, RPLP2, RPP25L, RPS10, RPS11, RPS12, RPS13, RPS14, RPS15, RPS15A, RPS16, RPS17, RPS18, RPS19, RPS19BP1, RPS2, RPS20, RPS21, RPS23, RPS24, RPS25, RPS26, RPS27, RPS27A, RPS27L, RPS28, RPS29, RPS3, RPS3A, RPS4X, RPS4Y1, RPS5, RPS6, RPS6KA3, RPS6KB2, RPS6KL1, RPS7, RPS8, RPS9, RPSA, RPUSD3, RRAGA, RRAGD, RRP15, RSBN1L, RSF1, RSL1D1, RSL24D1, RSPRY1, RSRC2, RTF1, RTL8A, RTL8C, RTN1, RTN3, RTN4, RTRAF, RUNDC3A, RUVBL2, RWDD1, RWDD4, RYBP, S100A11, S100A6, SAC3D1, SAFB, SALL1, SAMD5, SAP18, SARAF, SAT1, SBK1, SCAMP5, SCAND1, SCARB2, SCCPDH, SCD, SCG2, SCGN, SCNM1, SCOC, SDCBP, SDF2, SDF2L1, SDF4, SDHB, SEC11A, SEC11C, SEC61B, SEC61G, SEC62, SEL1L, SELENOH, SELENOK, SELENOM, SELENOP, SELENOS, SELENOT, SELENOW, SEM1, SEPTIN11, SEPTIN6, SEPTIN7, SEPTIN9, SERBP1, SERF2, SERINC2, SERP2, SERPINA1, SERPINI1, SET, SETD5, SF1, SF3B1, SF3B2, SF3B5, SF3B6, SFPQ, SGCD, SH3BGRL3, SH3KBP1, SHISA2, SHISA5, SHISAL2B, SIGMAR1, SIM1, SINHCAF, SIVA1, SKP1, SLC17A5, SLC1A4, SLC25A14, SLC25A3, SLC25A37, SLC25A39, SLC25A5, SLC25A53, SLC25A6, SLC2A13, SLC2A6, SLC30A8, SLC33A2, SLC35B1, SLC38A1, SLC39A3, SLC39A5, SLC39A6, SLC4A10, SLC6A4, SLC75A1, SLC7A2, SLC7A8, SLIRP, SLTM, SLX9, SMAD1, SMAD9, SMARCA2, SMARCA4, SMARCA5, SMARCB1, SMARCC1, SMARCD1, SMC2, SMC3, SMDT1, SMIM24, SMIM26, SMS, SNAPC3, SNF8, SNRNP25, SNRNP27, SNRNP40, SNRNP70, SNRPB, SNRPB2, SNRPC, SNRPD1, SNRPD2, SNRPE, SNRPF, SNRPG, SNRPN, SNU13, SNX17, SNX18, SNX3, SOAT1, SOD1, SON, SORD, SORL1, SOX11, SOX4, SPAG7, SPATC1L, SPATS2, SPATS2L, SPCS1, SPCS2, SPINK1, SPINT2, SPNS1, SPOCK2, SPOCK3, SPON1, SQLE, SQSTM1, SRA1, SREK1IP1, SRI, SRM, SRP14, SRP19, SRP72, SRP9, SRPK1, SRRM1, SRRM2, SRRM4, SRSF11, SRSF2, SRSF3, SRSF8, SRSF9, SS18L2, SSB, SSBP1, SSBP3, SSBP4, SSNA1, SSR2, SSR4, SSRP1, SST, SSTR2, SSU72, ST6GALNAC5, STARD10, STARD3NL, STAT1, STAU1, STC1, STIP1, STK25, STMN1, STMN2, STMN3, STMN4, STMP1, STOML2, STRAP, STRBP, STT3B, STUB1, STX10, STX1A, SUB1, SUCLG1, SUDS3, SUMF2, SUMO1, SUMO2, SURF1, SURF2, SURF4, SUSD4, SV2A, SVBP, SVIP, SYF2, SYMPK, SYNC, SYNDIG1L, SYPL1, SYT1, SYT11, SYT13, SYT5, SYTL1, TACC2, TADA3, TAF11, TAF9, TAGLN2, TAGLN3, TALDO1, TARS3, TBC1D4, TBCA, TBCB, TBCC, TBPL1, TCAF1, TCEA2, TCF25, TCP1, TDG, TECR, TENM2, TENT5A, TERF1, TESC, TFDP1, TFF3, TGFB2, TGFBR3, TGOLN2, THOC7, THRAP3, THYN1, TIMCC, TIMM10, TIMM13, TIMM17A, TIMM17B, TIMM22, TIMM44, TIMM8B, TIMP1, TKT, TLCD3B, TLE4, TM2D1, TM2D3, TM7SF2, TMA7, TMCC3, TMCO1, TMED2, TMED3, TMED5, TMED9, TMEM11, TMEM123, TMEM132A, TMEM134, TMEM147, TMEM14A, TMEM14B, TMEM14C, TMEM160, TMEM163, TMEM176A, TMEM176B, TMEM178B, TMEM179B, TMEM183A, TMEM185A, TMEM190, TMEM196, TMEM200A, TMEM219, TMEM230, TMEM238, TMEM242, TMEM256, TMEM258, TMEM50A, TMEM59, TMEM59L, TMEM9, TMEM97, TMEM98, TMOD1, TMPRSS6, TMSB10, TMSB15A, TMSB4X, TMTC4, TMX1, TNFAIP1, TNFRSF21, TOMM22, TOMM34, TOMM40, TOMM7, TOP1, TOR2A, TP53I3, TP53INP1, TPD52, TPGS2, TPH1, TPI1, TPM1, TPM4, TPP1, TPT1, TRAF4, TRAM1, TRAP1, TRAPPC1, TRIAP1, TRIR, TRMT10C, TRMT112, TSC22D3, TSEN34, TSG101, TSHZ2, TSLIG1, TSPAN1, TSPAN13, TSPAN2, TSPAN5, TSPAN7, TSPYL1, TSPYL4, TTR, TUBA1A, TUBA1B, TUBA4A, TUBB, TUBB2B, TUBB4B, TUFM, TUNAR, TUSC2, TUSC3, TXN, TXN2, TXNDC17, TXNDC9, TXNL4A, TZMP1, U2SURP, UBA52, UBB, UBE2D1, UBE2D2, UBE2D3, UBE2E1, UBE2E3, UBE2I, UBE2L3, UBE2L6, UBE2N, UBE2QL1, UBE2S, UBE2V2, UBL5, UBL7, UBN1, UBXN1, UBXN4, UCP2, UFC1, UNC119, UNK, UPF2, UPF3A, UPF3B, UQCC2, UQCC3, UQCC6, UQCR10, UQCR11, UQCRB, UQCRC1, UQCRC2, UQCRFS1, UQCRH, UQCRQ, UROS, USF2, USP16, USP22, USP9Y, UTRN, UXT, VAC14, VAPA, VARS1, VASP, VAV2, VBP1, VCAN, VDAC2, VDAC3, VEGFB, VIM, VKORC1, VLDLR, VMP1, VPS13A, VPS25, VPS28, VPS72, VSTM2A, VWA5B2, WDR18, WDR33, WDR45B, WDR54, WDR82, WIPI1, WIPI2, WNT4, WSB1, WSB2, WTAP, XRCC5, XRCC6, XRN2, XTBD1, YBEY, YBX1, YIPF3, YKT6, YTHDC1, YTHDF2, YWHAE, YWHAG, YWHAH, YWHAQ, YWHAZ, ZBED11, ZBTB20, ZC2HC1A, ZC3H13, ZC3H15, ZCCHC17, ZDHHC12, ZDHHC14, ZDHHC4, ZFAND6, ZFP90, ZFR, ZMAT2, ZNF146, ZNF22, ZNF286A, ZNF3, ZNF326, ZNF428, ZNF503, ZNF580, ZNF593, ZNF618, ZNF703, ZNF706, ZNF738, ZNF770, ZNHIT1, ZNHIT3, ZRANB3
